Gene lists read by software from the paper's tables and supplementary files (Rummagene). Names were converted to human gene symbols, whatever the organism studied; row order is not kept.

Genes (226): ABCF1, ACTB, ADGRE1, ADORA2A, AFP, AIF1, ALAS1, ARG1, ATRAID, B2M, B3GAT1, BAD, BAK1, BAX, BCL2L1, BCL2L11, BID, BIK, BTLA, CCL4, CCL5, CCR10, CCR2, CCR4, CCR5, CCR6, CCR7, CD101, CD14, CD163, CD19, CD2, CD226, CD24, CD244, CD27, CD274, CD276, CD28, CD33, CD34, CD38, CD3D, CD3E, CD4, CD40, CD40LG, CD44, CD47, CD5, CD68, CD69, CD70, CD74, CD79A, CD80, CD83, CD86, CD8A, CD8B, CDK5R1, CHMP2A, CIITA, CLEC4C, CLTC, CMKLR1, COX20, CR2, CSF1, CSF1R, CSF2, CTLA4, CXCL10, CXCL11, CXCL13, CXCL9, CXCR3, CXCR4, CXCR5, CXCR6, EBI3, EMC7, ENTPD1, EOMES, EPCAM, ERG, FAS, FCGR3A, FOXP3, FUT4, G6PD, GAPDH, GATA3, GPC3, GPI, GUSB, GZMA, GZMB, GZMK, HAVCR2, HIF1A, HLA-E, HNF1A, HPRT1, ICOSLG, IDO1, IDO2, IFNA1, IFNB1, IFNG, IKZF2, IKZF4, IL10, IL10RA, IL12A, IL12B, IL13, IL17A, IL17F, IL18, IL1B, IL2, IL21, IL22, IL23A, IL23R, IL25, IL2RA, IL2RG, IL3RA, IL5, IL6, IL7R, IRF4, ITGA2, ITGAL, ITGAM, ITGAX, ITGB3, KIT, KLRK1, KRT7, LAG3, LAMP1, LDHA, LGALS9, LTAP1, MKI67, MME, MMP9, MRC1, MS4A1, NCAM1, NCR1, NCR3, NGFR, NKG7, NLRP3, NOS2, NRP1, NT5E, PDCD1, PDCD1LG2, PDGFRA, PECAM1, PGK1, POLR1B, POLR2A, POU5F1, PRF1, PROM1, PSMB10, PSMB2, PSMB4, PTGER4, PTGS2, PTPN13, PTPRC, RAB7A, REEP5, RORC, RPL19, RPLP0, SDC1, SDHA, SELL, SIRPA, SLAMF6, SLAMF7, SLC4A3, SNAI1, SNRPD3, STAT1, STING1, TAGAP, TARP, TBP, TBX21, TFRC, TGFB1, TGFB2, TGFB3, TGFBR2, THBD, TIA1, TIGIT, TMX2, TNF, TNFRSF14, TNFRSF18, TNFRSF4, TNFRSF8, TNFRSF9, TNFSF14, TNFSF4, TNFSF9, TOX, TTF1, TUBB, UCHL1, VCP, VEGFA, VPS29, VSIR, VTCN1, XBP1
Column: media-1.xlsx-Sheet1-gene

Paper: PMC7302202
